Paper: PMC8774413
Gene lists read by software from the paper's tables and supplementary files (Rummagene). Names were converted to human gene symbols, whatever the organism studied; row order is not kept.

Column: gels-08-00015.nxml--Code
Caption: 5%. Furthermore, F3 was the optimal formulation selected for the preparation of the bigel (**Table 5**)  Formulation chart for varying organogel combinations and gelation characteristicsF1F2F3F4F5F6F7F8F9F10F11F12F13F14
Genes (10): F8, F12, F10, F7, F11, ATP5PF, F2, F9, F5, F3
